Paper: PMC10897484
Source: Rummagene, which extracts columns of genes from supplementary tables. Genes are given as human symbols even where the study used another organism, and not in the table's order.

Column: 41598_2024_Article_54749.nxml-Table_2-Gene
Genes (7): FCGR2B, FCGR3A, HLA-A, KANSL1, MOCS2, NSF, SYCE1

Column: 41598_2024_54749_MOESM2_ESM.xlsx-Supp-Table8-Supplementary_Table_8_Tunisian_high-frequent_CNPs_affecting_pharmacogenes
Genes (10): ANKS1B, CSMD1, CYP2E1, EYA1, FCGR3A, GSTM1, HLA-A, LRMDA, WNK1, WWOX
